Paper: PMC5175166
Source: Rummagene, which extracts columns of genes from supplementary tables. Genes are given as human symbols even where the study used another organism, and not in the table's order.

Column: srep39709-s3.xls-Supple_table_4-TF; srep39709-s1.xls-SupplTable1-Transcription_Factor
Caption: Supplementary Table 4
Genes (44): SP2 PBX3 FOSL2 EGR1 GATA1 HNF4A FOXA2 CTCFL GATA2 NR2C2 ZNF263 ZBTB33 REST THAP1 RXRA IRF4 E2F6 SPI1 MYC ZEB1 MEF2A JUND MAX FOXA1 PAX5 JUN SP1 USF1 E2F4 TCF12 ELF1 FOSL1 MEF2C FOS ETS1 JUNB EBF1 BHLHE40 CTCF SRF POU2F2 YY1 NRF1 HNF4G

Column: srep39709-s2.xls-Suppl_Table_3-Unnamed_0
Caption: Supplementary Table 3
Genes (45): CTCF EGR1 NR2C2 PAX5 TF MEF2A SP1 ETS1 GATA2 JUND E2F6 YY1 E2F4 GATA1 FOSL1 FOSL2 SPI1 PBX3 FOXA2 RXRA ZNF263 IRF4 MEF2C JUNB TCF12 THAP1 MAX SP2 CTCFL POU2F2 FOS ZEB1 ELF1 JUN REST ZBTB33 FOXA1 HNF4G MYC BHLHE40 NRF1 EBF1 HNF4A USF1 SRF
